Paper: PMC10043291 (part 2 of 4)
Source: Rummagene, which extracts columns of genes from supplementary tables. Genes are given as human symbols even where the study used another organism, and not in the table's order.

Column: 41467_2023_37286_MOESM5_ESM.xlsx-GOBP_CDonly_Fch_1_25-Unnamed_32
Caption: differentially expressed (DE) between day and night in all groups (Fig. 3a, Supplementary Data **2**)  Supplementary Data 2
Genes (17): MANBA FOXA2 DCXR DSG1 MTM1 CSRP3 SDHD TBL1X GSTM4 UGCG NONO IFI27 CDC5L ATP6V1B2 RHBDD1 PANK1 STYX

Column: 41467_2023_37286_MOESM5_ESM.xlsx-GOBP_CDonly_Fch_1_25-Unnamed_33
Caption: differentially expressed (DE) between day and night in all groups (Fig. 3a, Supplementary Data **2**)  Supplementary Data 2
Genes (16): MALT1 IFI27 GNG12 UBE2B FOXQ1 STYX ATP6V1E1 PRPS2 PTPRA DIAPH1 SLC25A13 SULT1C2 NUB1 PDIA5 ALG6 ERBIN

Column: 41467_2023_37286_MOESM5_ESM.xlsx-GOBP_CDonly_Fch_1_25-Unnamed_34
Caption: differentially expressed (DE) between day and night in all groups (Fig. 3a, Supplementary Data **2**)  Supplementary Data 2
Genes (16): GFOD1 ZFAND1 TAPT1 BCLAF1 ETFBKMT LCLAT1 GRB14 PTTG1 STYX TBL1X PANK1 ERBIN GCNT4 URI1 DNMT3B CDC5L

Column: 41467_2023_37286_MOESM5_ESM.xlsx-GOBP_CDonly_Fch_1_25-Unnamed_35
Caption: differentially expressed (DE) between day and night in all groups (Fig. 3a, Supplementary Data **2**)  Supplementary Data 2
Genes (13): ITPR2 NUB1 ERBIN ARB2A GPD2 KLF10 AMN1 TMED10 RBM4 XPA ZFAND1 PRPS2 PTPRA

Column: 41467_2023_37286_MOESM5_ESM.xlsx-GOBP_CDonly_Fch_1_25-Unnamed_36
Caption: differentially expressed (DE) between day and night in all groups (Fig. 3a, Supplementary Data **2**)  Supplementary Data 2
Genes (15): ATP6V1B2 RBKS LCLAT1 DIAPH1 GRB14 CASP7 CYP2U1 MTCH2 CERT1 TMED10 ZFAND1 DIS3L2 CIRSR PTTG1 STAM2

Column: 41467_2023_37286_MOESM5_ESM.xlsx-GOBP_CDonly_Fch_1_25-Unnamed_37
Caption: differentially expressed (DE) between day and night in all groups (Fig. 3a, Supplementary Data **2**)  Supplementary Data 2
Genes (14): TIMM17A AMN1 SDC1 ATP6V1E1 MINPP1 STX12 PFKFB1 ASF1A TMED10 CARHSP1 RAD21 STAM2 ITPR2 FOXA2

Column: 41467_2023_37286_MOESM5_ESM.xlsx-GOBP_CDonly_Fch_1_25-Unnamed_38
Caption: differentially expressed (DE) between day and night in all groups (Fig. 3a, Supplementary Data **2**)  Supplementary Data 2
Genes (15): ARID5B STAM2 CNOT7 ABHD17C PDE4B ZNF277 AGFG1 AGXT IMMP1L NNMT OSBPL1A CDC5L DIS3L2 LSM7 STX12

Column: 41467_2023_37286_MOESM5_ESM.xlsx-GOBP_CDonly_Fch_1_25-Unnamed_39
Caption: differentially expressed (DE) between day and night in all groups (Fig. 3a, Supplementary Data **2**)  Supplementary Data 2
Genes (14): CTBS SLC17A3 PTPRA XRN2 CYFIP1 CARHSP1 FDX1 DSG1 PITRM1 EXOC4 FOXS1 STX12 AGFG1 CASP7

Column: 41467_2023_37286_MOESM5_ESM.xlsx-GOBP_CDonly_Fch_1_25-Unnamed_40
Caption: differentially expressed (DE) between day and night in all groups (Fig. 3a, Supplementary Data **2**)  Supplementary Data 2
Genes (12): AGFG1 THOC3 HGSNAT MOSPD1 EXOC4 GRB14 STAM2 HNRNPL ASNS LSM7 NR0B2 SKIC8

Column: 41467_2023_37286_MOESM5_ESM.xlsx-GOBP_CDonly_Fch_1_25-Unnamed_41
Caption: differentially expressed (DE) between day and night in all groups (Fig. 3a, Supplementary Data **2**)  Supplementary Data 2
Genes (10): EXOC4 ITPR2 NAB1 RAB5B THOC3 FECH XRN2 SERPINB9 DIAPH1 FOXA2

Column: 41467_2023_37286_MOESM5_ESM.xlsx-GOBP_CDonly_Fch_1_25-Unnamed_42
Caption: differentially expressed (DE) between day and night in all groups (Fig. 3a, Supplementary Data **2**)  Supplementary Data 2
Genes (9): KNG1 BAG4 SKIC8 UGCG RAB5B SNX2 THOC3 MPST FGFR2

Column: 41467_2023_37286_MOESM5_ESM.xlsx-GOBP_CDonly_Fch_1_25-Unnamed_43
Caption: differentially expressed (DE) between day and night in all groups (Fig. 3a, Supplementary Data **2**)  Supplementary Data 2
Genes (9): ALG6 CTBS ITIH5 RAB5B HSPE1 FAM91A1 PDCD4 SPRED1 SNX2

Column: 41467_2023_37286_MOESM5_ESM.xlsx-GOBP_CDonly_Fch_1_25-Unnamed_44
Caption: differentially expressed (DE) between day and night in all groups (Fig. 3a, Supplementary Data **2**)  Supplementary Data 2
Genes (8): SERPINB1 FAM91A1 GCNT4 KLF9 HGSNAT DCXR SNX2 SPRY4

Column: 41467_2023_37286_MOESM5_ESM.xlsx-GOBP_CDonly_Fch_1_25-Unnamed_45
Caption: differentially expressed (DE) between day and night in all groups (Fig. 3a, Supplementary Data **2**)  Supplementary Data 2
Genes (6): FAM91A1 DCTN2 MRC1 HNRNPK HABP2 SULT1C2

Column: 41467_2023_37286_MOESM5_ESM.xlsx-GOBP_CDonly_Fch_1_25-Unnamed_46
Caption: differentially expressed (DE) between day and night in all groups (Fig. 3a, Supplementary Data **2**)  Supplementary Data 2
Genes (5): ABHD17C TMLHE DSG1 ETFBKMT DCTN2

Column: 41467_2023_37286_MOESM5_ESM.xlsx-GOBP_CDonly_Fch_1_25-Unnamed_48
Caption: differentially expressed (DE) between day and night in all groups (Fig. 3a, Supplementary Data **2**)  Supplementary Data 2
Genes (5): ATG10 ZNF277 NOP53 CERT1 CYP2U1

Column: 41467_2023_37286_MOESM5_ESM.xlsx-GOBP_HFonly_Fch_1_25-Unnamed_8
Caption: differentially expressed (DE) between day and night in all groups (Fig. 3a, Supplementary Data **2**)  Supplementary Data 2
Genes (7): ABCA2 CD74 MAPK3 FLCN MTOR TGFB1 GSK3A

Column: 41467_2023_37286_MOESM5_ESM.xlsx-GOBP_HFonly_Fch_1_25-Unnamed_9
Caption: differentially expressed (DE) between day and night in all groups (Fig. 3a, Supplementary Data **2**)  Supplementary Data 2
Genes (9): ZMPSTE24 MTOR GSK3A INPP5K IRS2 TGFB1 CD74 TP53 MAPK3

Column: 41467_2023_37286_MOESM5_ESM.xlsx-GOBP_HFonly_Fch_1_25-Unnamed_10
Caption: differentially expressed (DE) between day and night in all groups (Fig. 3a, Supplementary Data **2**)  Supplementary Data 2
Genes (12): MAPK3 MTOR ABCA2 INPP5K PRDX3 TP53 PRKAB1 AGRN SLC9A1 SMAD3 TGFB1 RGN

Column: 41467_2023_37286_MOESM5_ESM.xlsx-GOBP_HFonly_Fch_1_25-Unnamed_11
Caption: differentially expressed (DE) between day and night in all groups (Fig. 3a, Supplementary Data **2**)  Supplementary Data 2
Genes (13): AIFM1 SLC9A1 CD74 IRS2 TNFRSF1A MAPK3 GPIHBP1 EIF6 DNAJC15 RGN PCSK9 SMAD3 TP53

Column: 41467_2023_37286_MOESM5_ESM.xlsx-GOBP_HFonly_Fch_1_25-Unnamed_12
Caption: differentially expressed (DE) between day and night in all groups (Fig. 3a, Supplementary Data **2**)  Supplementary Data 2
Genes (16): EPM2AIP1 FLCN ABHD5 ALDH1A1 OGT AGRN GSK3A CTSA HMGCL IRS2 CD74 TGFB1 MIF TTC7A EP300 FYN

Column: 41467_2023_37286_MOESM5_ESM.xlsx-GOBP_HFonly_Fch_1_25-Unnamed_13
Caption: differentially expressed (DE) between day and night in all groups (Fig. 3a, Supplementary Data **2**)  Supplementary Data 2
Genes (14): PML GSK3A MIF INPP5K EIF6 TP53 PLIN5 NDUFS4 FLCN CTSA ANGPTL3 SMAD3 WDR81 MAPK3

Column: 41467_2023_37286_MOESM5_ESM.xlsx-GOBP_HFonly_Fch_1_25-Unnamed_14
Caption: differentially expressed (DE) between day and night in all groups (Fig. 3a, Supplementary Data **2**)  Supplementary Data 2
Genes (17): MSN MTOR EIF6 CTSA ABCA2 CLTC TGFB1 STK11 SLC11A1 TP53 PRKAB1 MAPK15 SMAD3 PRDX3 WDR81 CD74 FYN

Column: 41467_2023_37286_MOESM5_ESM.xlsx-GOBP_HFonly_Fch_1_25-Unnamed_15
Caption: differentially expressed (DE) between day and night in all groups (Fig. 3a, Supplementary Data **2**)  Supplementary Data 2
Genes (17): FLCN MIF AIFM1 TNFRSF1A HSF1 KDM6B MAPK3 PIAS1 CCT2 RGN PCSK9 SLC11A1 TGFB1 NPLOC4 MTOR AP2A1 ARG1

Column: 41467_2023_37286_MOESM5_ESM.xlsx-GOBP_HFonly_Fch_1_25-Unnamed_16
Caption: differentially expressed (DE) between day and night in all groups (Fig. 3a, Supplementary Data **2**)  Supplementary Data 2
Genes (18): LYPLA2 TNFRSF1A PNPT1 TP53 RGN SCARB1 FZD5 PML JUN ATG5 EPM2AIP1 IRS2 BCAP31 SLC11A1 MAPK3 PRKAB1 CTSA EP300

Column: 41467_2023_37286_MOESM5_ESM.xlsx-GOBP_HFonly_Fch_1_25-Unnamed_17
Caption: differentially expressed (DE) between day and night in all groups (Fig. 3a, Supplementary Data **2**)  Supplementary Data 2
Genes (18): HSF1 IRS2 PNPLA2 RARA CD74 WDR81 LYPLA2 HIGD1A CXCL12 PSMB1 HSD17B4 PRKAB1 HERPUD1 CLN6 MAPK15 GSK3A CLTC TNFRSF1A

Column: 41467_2023_37286_MOESM5_ESM.xlsx-GOBP_HFonly_Fch_1_25-Unnamed_18
Caption: differentially expressed (DE) between day and night in all groups (Fig. 3a, Supplementary Data **2**)  Supplementary Data 2
Genes (17): HMGCL CYCS CD74 JUN IRS2 SIN3A INPP5K CYP26B1 CLN6 JUP AMACR MAP3K5 PML HGS FLOT1 AGRN PSMB5

Column: 41467_2023_37286_MOESM5_ESM.xlsx-GOBP_HFonly_Fch_1_25-Unnamed_19
Caption: differentially expressed (DE) between day and night in all groups (Fig. 3a, Supplementary Data **2**)  Supplementary Data 2
Genes (18): FYN ACAT1 GPX4 DNM2 RARA ECH1 HSF1 PSMD6 CCT2 EIF6 NR1H4 SLC9A1 MIF FOXO1 INPP5K ROCK1 RIOK3 SDC3

Column: 41467_2023_37286_MOESM5_ESM.xlsx-GOBP_HFonly_Fch_1_25-Unnamed_20
Caption: differentially expressed (DE) between day and night in all groups (Fig. 3a, Supplementary Data **2**)  Supplementary Data 2
Genes (19): GSK3A BIRC3 EIF6 OGT NPLOC4 TP53 AGRN TRIM24 CCT8 SESN3 CPT2 NR1H4 FOXO1 MAP3K5 PSMA1 DLD NAF1 DVL3 GSTP1

Column: 41467_2023_37286_MOESM5_ESM.xlsx-GOBP_HFonly_Fch_1_25-Unnamed_21
Caption: differentially expressed (DE) between day and night in all groups (Fig. 3a, Supplementary Data **2**)  Supplementary Data 2
Genes (18): SP100 TRIM24 PSMD8 BCAP31 FOXO1 CLTC TP53 CYP3A4 SMAD3 HSD17B4 MAPK15 CYP26B1 SELENOT CARM1 PIM1 FYN PTGES3 PDK2

Column: 41467_2023_37286_MOESM5_ESM.xlsx-GOBP_HFonly_Fch_1_25-Unnamed_22
Caption: differentially expressed (DE) between day and night in all groups (Fig. 3a, Supplementary Data **2**)  Supplementary Data 2
Genes (19): PPP1R10 HERPUD1 SMAD3 TP53 AP2A1 ZMPSTE24 FOXK1 CDK2 MSN TXNRD2 ALDH8A1 CDK5 AMACR RGN DECR1 MAPK3 PIM1 PLCG1 TNFAIP1

Column: 41467_2023_37286_MOESM5_ESM.xlsx-GOBP_HFonly_Fch_1_25-Unnamed_23
Caption: differentially expressed (DE) between day and night in all groups (Fig. 3a, Supplementary Data **2**)  Supplementary Data 2
Genes (18): KDM6B FYN CDK2 PML NDST1 INPP5D HGS PTGES3 CCT5 OGT ECH1 HDAC2 GPX4 RELA RAP1A THNSL2 PIAS1 NDUFA9

Column: 41467_2023_37286_MOESM5_ESM.xlsx-GOBP_HFonly_Fch_1_25-Unnamed_24
Caption: differentially expressed (DE) between day and night in all groups (Fig. 3a, Supplementary Data **2**)  Supplementary Data 2
Genes (19): CES1 SCARB1 NDUFS4 LYPLA2 RELA CCT7 FLCN MTOR PNPT1 SKP1 UBQLN1 FYN ADGRF5 IQGAP1 GCLC PER1 NDUFS6 HDAC2 SMAD3

Column: 41467_2023_37286_MOESM5_ESM.xlsx-GOBP_HFonly_Fch_1_25-Unnamed_25
Caption: differentially expressed (DE) between day and night in all groups (Fig. 3a, Supplementary Data **2**)  Supplementary Data 2
Genes (19): PRKD2 RGN HSPD1 SLC25A12 CCT6A AGRN ARRB2 ABHD5 PTGES3 NR2F2 KMO OSBP ACAD9 STK11 PER1 NPLOC4 CLTC MSN UBQLN1

Column: 41467_2023_37286_MOESM5_ESM.xlsx-GOBP_HFonly_Fch_1_25-Unnamed_26
Caption: differentially expressed (DE) between day and night in all groups (Fig. 3a, Supplementary Data **2**)  Supplementary Data 2
Genes (19): BCAP31 TRAP1 ANGPTL3 PML MIF FZD5 TET3 AP2A1 ARG1 NR2F2 DECR1 TP53 ROCK1 NCKAP1L SLC11A1 FLCN SDC3 STX5 PUM1

Column: 41467_2023_37286_MOESM5_ESM.xlsx-GOBP_HFonly_Fch_1_25-Unnamed_27
Caption: differentially expressed (DE) between day and night in all groups (Fig. 3a, Supplementary Data **2**)  Supplementary Data 2
Genes (19): SEC22B PSMB1 GYS2 FLCN MAPK15 CLEC7A HSF1 SOAT2 KDM1B FZD5 FOXK1 RAE1 GSK3A ARAF CD74 LGALS9 HERPUD1 SLC44A1 AASS

Column: 41467_2023_37286_MOESM5_ESM.xlsx-GOBP_HFonly_Fch_1_25-Unnamed_28
Caption: differentially expressed (DE) between day and night in all groups (Fig. 3a, Supplementary Data **2**)  Supplementary Data 2
Genes (18): BCAP31 PHF2 GSTP1 ROCK1 FLCN GNAI2 CD74 NAGA POM121 HGS TGFB1 PILRB NAF1 PML GNA12 AP2M1 PSMB5 SHMT1

Column: 41467_2023_37286_MOESM5_ESM.xlsx-GOBP_HFonly_Fch_1_25-Unnamed_29
Caption: differentially expressed (DE) between day and night in all groups (Fig. 3a, Supplementary Data **2**)  Supplementary Data 2
Genes (18): PRKAR2A STK11 DAB2 PSMD6 FARSB TRIM24 CLTA AGRN HCK HERPUD1 FZD5 MAPK3 MAP2K7 PDK2 PML SMAD3 HSD17B4 NUP210

Column: 41467_2023_37286_MOESM5_ESM.xlsx-GOBP_HFonly_Fch_1_25-Unnamed_30
Caption: differentially expressed (DE) between day and night in all groups (Fig. 3a, Supplementary Data **2**)  Supplementary Data 2
Genes (19): NFKBIA ARPC1B SLC9A1 AMACR CDK2 PTPN22 CDK5 FOXO1 FZD5 DLD PMM2 DVL3 MSN RAPGEF1 CD74 PSMA1 PML DAB2 JUP

Column: 41467_2023_37286_MOESM5_ESM.xlsx-GOBP_HFonly_Fch_1_25-Unnamed_31
Caption: differentially expressed (DE) between day and night in all groups (Fig. 3a, Supplementary Data **2**)  Supplementary Data 2
Genes (19): CRTC2 CPT2 STX5 STAP1 ATP5PB INPP5K ECH1 TRIM25 PRKD2 TNFAIP1 SGTA ATP6V1D CDK5 JUP BAG6 DNM2 APCS DVL3 PSMD8

Column: 41467_2023_37286_MOESM5_ESM.xlsx-GOBP_HFonly_Fch_1_25-Unnamed_32
Caption: differentially expressed (DE) between day and night in all groups (Fig. 3a, Supplementary Data **2**)  Supplementary Data 2
Genes (20): EP300 SKP1 MAP2K7 MTOR CARM1 XPO1 TNFRSF1B FBXO9 SRSF5 GCLC PRKD2 ADIPOR2 EIF6 SASH1 CTSA OXA1L HLA-DMB NHERF1 SESN3 SEC22B

Column: 41467_2023_37286_MOESM5_ESM.xlsx-GOBP_HFonly_Fch_1_25-Unnamed_33
Caption: differentially expressed (DE) between day and night in all groups (Fig. 3a, Supplementary Data **2**)  Supplementary Data 2
Genes (19): CCND1 RELA RFFL WDR81 MAPK3 UBE2V1 WDTC1 RAC2 CPT2 C4BPA KDR RGN SMURF1 AP2M1 DNM2 MAP2K7 IRS2 BGN EP300

Column: 41467_2023_37286_MOESM5_ESM.xlsx-GOBP_HFonly_Fch_1_25-Unnamed_34
Caption: differentially expressed (DE) between day and night in all groups (Fig. 3a, Supplementary Data **2**)  Supplementary Data 2
Genes (19): GGA1 HSD17B4 DVL3 NR1H4 ACSM3 LYPLA2 CLTA CYP26B1 DHX33 SYAP1 SLC11A1 CDK5 CXCL12 PML HDAC4 RAP1A PRELP RHEB UBE2V1

Column: 41467_2023_37286_MOESM5_ESM.xlsx-GOBP_HFonly_Fch_1_25-Unnamed_35
Caption: differentially expressed (DE) between day and night in all groups (Fig. 3a, Supplementary Data **2**)  Supplementary Data 2
Genes (20): PUM1 INPP5K CLN6 MOV10 PSMB1 ILK BCL3 SIN3A DAB2 IDUA FYN AMACR MTDH DHX33 ADGRF5 ROCK1 RGP1 ABCA2 FLOT1 HSF1

Column: 41467_2023_37286_MOESM5_ESM.xlsx-GOBP_HFonly_Fch_1_25-Unnamed_36
Caption: differentially expressed (DE) between day and night in all groups (Fig. 3a, Supplementary Data **2**)  Supplementary Data 2
Genes (20): CCNK FOXO1 NPLOC4 ACAT1 CLN5 MAPK3 PCSK9 ILK SLC9A1 JUN ECH1 PSMB5 ATG5 CARM1 SGTA DNAJA3 DECR1 GNS RIOK3 CSF1R

Column: 41467_2023_37286_MOESM5_ESM.xlsx-GOBP_HFonly_Fch_1_25-Unnamed_37
Caption: differentially expressed (DE) between day and night in all groups (Fig. 3a, Supplementary Data **2**)  Supplementary Data 2
Genes (19): CES1 SCARB1 CD74 BCAP31 BIRC3 NEK4 CCNK HMGCL TRIP11 VPS37A UBE2V1 CLN6 DLD NHERF1 PSMD6 RELA PRKAB1 TRIM24 XPO1

Column: 41467_2023_37286_MOESM5_ESM.xlsx-GOBP_HFonly_Fch_1_25-Unnamed_38
Caption: differentially expressed (DE) between day and night in all groups (Fig. 3a, Supplementary Data **2**)  Supplementary Data 2
Genes (20): HERPUD1 GPIHBP1 PIM1 CPT2 PNPLA2 CCT2 MAPK3 BMF SMURF1 UBE2N PML MTDH NEK4 HM13 INPP5K ACAT1 PSMA1 OSBP TNFRSF1A CYP3A4

Column: 41467_2023_37286_MOESM5_ESM.xlsx-GOBP_HFonly_Fch_1_25-Unnamed_39
Caption: differentially expressed (DE) between day and night in all groups (Fig. 3a, Supplementary Data **2**)  Supplementary Data 2
Genes (19): RARA DLD PSMD8 TNFRSF1A TRIM22 ATP6V1D ALDH1A1 DAB2 HGS JUN BMF PAFAH1B1 UBAP1 ADIPOR2 NR1H4 CCT8 ALDH8A1 ARRB2 GGA1

Column: 41467_2023_37286_MOESM5_ESM.xlsx-GOBP_HFonly_Fch_1_25-Unnamed_40
Caption: differentially expressed (DE) between day and night in all groups (Fig. 3a, Supplementary Data **2**)  Supplementary Data 2
Genes (20): CYP3A4 PTGES3 SMAD3 RIGI ACVR1B TERF1 DHX33 RARA MTOR CYP26B1 IP6K1 PLA2G7 MIF TRIM22 RGP1 CDK2 DAB2 THNSL2 DRAM2 DNAJC15

Column: 41467_2023_37286_MOESM5_ESM.xlsx-GOBP_HFonly_Fch_1_25-Unnamed_41
Caption: differentially expressed (DE) between day and night in all groups (Fig. 3a, Supplementary Data **2**)  Supplementary Data 2
Genes (20): HDAC2 RGN ALDH8A1 TCF3 SP100 TTC7A ACAT1 ACVR1B ILK MSN SCARB1 MTOR PRKAB1 MAP3K5 CLN5 GPIHBP1 GPS2 STX5 PNP CD74

Column: 41467_2023_37286_MOESM5_ESM.xlsx-GOBP_HFonly_Fch_1_25-Unnamed_42
Caption: differentially expressed (DE) between day and night in all groups (Fig. 3a, Supplementary Data **2**)  Supplementary Data 2
Genes (20): PPP1R10 CCNH NCOA3 GPS2 ABHD4 THNSL2 LYPLA2 NBR1 SLC9A1 PER1 STX5 TNFRSF1A MIF THRSP SEC22B VPS37A PRKD2 GPX4 DHX33 PIM1

Column: 41467_2023_37286_MOESM5_ESM.xlsx-GOBP_HFonly_Fch_1_25-Unnamed_43
Caption: differentially expressed (DE) between day and night in all groups (Fig. 3a, Supplementary Data **2**)  Supplementary Data 2
Genes (19): SEC22B NDUFS6 TLE1 GPIHBP1 FITM2 PLEKHA8 EIF6 HM13 CXCL12 CCNH RAD23B KIF5B IRS2 ILK ZMPSTE24 NR2F2 OGT WWC1 CLN6

Column: 41467_2023_37286_MOESM5_ESM.xlsx-GOBP_HFonly_Fch_1_25-Unnamed_44
Caption: differentially expressed (DE) between day and night in all groups (Fig. 3a, Supplementary Data **2**)  Supplementary Data 2
Genes (19): ACAD9 MIF CPT2 MTOR FARP2 SCAP HSF1 ACAT1 BRD4 NHERF1 MAP3K5 NR1H4 RAB11B FYN FOXO1 SKP1 WWC1 UBAP1 AP2M1

Column: 41467_2023_37286_MOESM5_ESM.xlsx-GOBP_HFonly_Fch_1_25-Unnamed_45
Caption: differentially expressed (DE) between day and night in all groups (Fig. 3a, Supplementary Data **2**)  Supplementary Data 2
Genes (19): CREM PRKAB1 SLC9A1 NCKAP1L CLTA CYP3A4 NAF1 ARHGEF10L EIF6 HSD17B4 PSMB1 DLD SMAD3 GSTP1 NPLOC4 CCT5 BRD4 CDK5 NELFE

Column: 41467_2023_37286_MOESM5_ESM.xlsx-GOBP_HFonly_Fch_1_25-Unnamed_46
Caption: differentially expressed (DE) between day and night in all groups (Fig. 3a, Supplementary Data **2**)  Supplementary Data 2
Genes (19): NR1H4 MSN OGT RELA NCOA3 PSMB5 PDK2 SLC11A1 DAB2 PNPT1 TNFRSF1A RAP1A ZMPSTE24 ALDH8A1 CYP3A4 SERPINF2 AMACR NELFE CCT7

Column: 41467_2023_37286_MOESM5_ESM.xlsx-GOBP_HFonly_Fch_1_25-Unnamed_47
Caption: differentially expressed (DE) between day and night in all groups (Fig. 3a, Supplementary Data **2**)  Supplementary Data 2
Genes (20): STX5 UBQLN1 SERPINF2 HSD17B12 SGTA CCT6A ALDH8A1 KIF5B PLIN5 PSMD6 ECH1 HSF1 FOXO1 IRS2 CCNK PIK3R3 RORA CYP26B1 RTRAF UVRAG

Column: 41467_2023_37286_MOESM5_ESM.xlsx-GOBP_HFonly_Fch_1_25-Unnamed_48
Caption: differentially expressed (DE) between day and night in all groups (Fig. 3a, Supplementary Data **2**)  Supplementary Data 2
Genes (20): MAPK15 CES1 SNAI2 THNSL2 NAF1 ARRB2 PSMA1 XPO1 AXL ACADM CTSA PSMB1 RORA IQGAP1 NEK4 RTRAF NR1H4 SEC22B CDK13 MSN

Column: 41467_2023_37286_MOESM5_ESM.xlsx-GOBP_HFonly_Fch_1_25-Unnamed_49
Caption: differentially expressed (DE) between day and night in all groups (Fig. 3a, Supplementary Data **2**)  Supplementary Data 2
Genes (19): CCNC OGT OSBP RAC2 GSTP1 RGN PRKD2 AADAC TGFBR3 PSMD8 AP2M1 CYP4F11 PSMB5 SCARB1 PUM1 FZD5 CDK13 SMURF1 PLXND1

Column: 41467_2023_37286_MOESM5_ESM.xlsx-GOBP_HFonly_Fch_1_25-Unnamed_50
Caption: differentially expressed (DE) between day and night in all groups (Fig. 3a, Supplementary Data **2**)  Supplementary Data 2
Genes (20): RPS6KA1 FOXK1 PDK2 RORA GGA1 TGFB1 PTGES3 GPIHBP1 SLC9A1 VAV2 PIM3 LGALS9 PTGS1 BAG6 SCARB1 CLTA CCNC GCLC OGT PSMD6

Column: 41467_2023_37286_MOESM5_ESM.xlsx-GOBP_HFonly_Fch_1_25-Unnamed_51
Caption: differentially expressed (DE) between day and night in all groups (Fig. 3a, Supplementary Data **2**)  Supplementary Data 2
Genes (19): RGP1 CTSA PRKD2 DECR1 RPS6KA1 RAP1A BGN GPS2 ACAA2 GCLC OGT PTPN22 PSMA1 MEF2A MIF PIAS1 FOXO1 BMF RORA

Column: 41467_2023_37286_MOESM5_ESM.xlsx-GOBP_HFonly_Fch_1_25-Unnamed_52
Caption: differentially expressed (DE) between day and night in all groups (Fig. 3a, Supplementary Data **2**)  Supplementary Data 2
Genes (19): FYN SLC27A5 FOXO1 SNAI2 GPX4 PSMD8 LGALS9 VAV2 CLN5 RORA SKP1 ABHD5 STX5 HCK CDK8 PRELP MEF2A PDE3B MAP2K7

Column: 41467_2023_37286_MOESM5_ESM.xlsx-GOBP_HFonly_Fch_1_25-Unnamed_53
Caption: differentially expressed (DE) between day and night in all groups (Fig. 3a, Supplementary Data **2**)  Supplementary Data 2
Genes (20): PSMB1 NME1 CSF1 MAP2K7 STK11 ETFA RAE1 GPS2 ANGPTL3 RAD23B SIRPA CSF1R IDUA NDUFS6 PLA2G7 VPS37A DYRK1B CDK8 PTGES3 GCLC

Column: 41467_2023_37286_MOESM5_ESM.xlsx-GOBP_HFonly_Fch_1_25-Unnamed_54
Caption: differentially expressed (DE) between day and night in all groups (Fig. 3a, Supplementary Data **2**)  Supplementary Data 2
Genes (20): BGN ID2 DYRK1B AXL PLIN5 ETFB FZD5 TNFRSF1A GNAI2 SGMS1 PSMB5 DECR1 ACAD9 POM121 GNS KDM6B HM13 EEF2K BCAP31 PDCD6IP

Column: 41467_2023_37286_MOESM5_ESM.xlsx-GOBP_HFonly_Fch_1_25-Unnamed_55
Caption: differentially expressed (DE) between day and night in all groups (Fig. 3a, Supplementary Data **2**)  Supplementary Data 2
Genes (20): PRKAR2A KDM6B DMAC2 STAT6 RAC2 PRELP PSMD6 PDE2A FADS3 UBAP1 GPX4 LGALS1 AGRN CSF2RB RAE1 ACAT1 PIP5K1C CDK5 NUP210 CYP26B1

Column: 41467_2023_37286_MOESM5_ESM.xlsx-GOBP_HFonly_Fch_1_25-Unnamed_56
Caption: differentially expressed (DE) between day and night in all groups (Fig. 3a, Supplementary Data **2**)  Supplementary Data 2
Genes (20): GSK3A RAP1A NCSTN RNF213 NDUFS6 GPX4 JUP PSMA1 FLCN PAFAH1B1 IDUA LGALS9 ARG1 PLCG1 POM121 SLC25A17 PNPT1 CD38 PTPMT1 ABHD5

Column: 41467_2023_37286_MOESM5_ESM.xlsx-GOBP_HFonly_Fch_1_25-Unnamed_57
Caption: differentially expressed (DE) between day and night in all groups (Fig. 3a, Supplementary Data **2**)  Supplementary Data 2
Genes (20): AGRN DNAJC15 PSMD8 CLEC7A NUP210 ANGPTL3 SPI1 AASS DNAJB14 NFKBIA PDE2A DNM2 KIF5B NDUFS6 HIGD1A HGS GNS ACAD9 ECHDC1 INPP5D

Column: 41467_2023_37286_MOESM5_ESM.xlsx-GOBP_HFonly_Fch_1_25-Unnamed_58
Caption: differentially expressed (DE) between day and night in all groups (Fig. 3a, Supplementary Data **2**)  Supplementary Data 2
Genes (20): ADRB3 ACVR1B TP53 ROCK1 CARM1 ACAD9 TNFAIP1 GPIHBP1 RNF31 FOXK1 GCLC CYP26B1 RAPGEF1 PLIN5 TRIM8 JUP CYP2J2 SHMT1 ADGRF5 HSF1

Column: 41467_2023_37286_MOESM5_ESM.xlsx-GOBP_HFonly_Fch_1_25-Unnamed_59
Caption: differentially expressed (DE) between day and night in all groups (Fig. 3a, Supplementary Data **2**)  Supplementary Data 2
Genes (19): NHERF1 STAP1 RELA DHRS7B ATG13 THRSP DNM2 SLC9A1 PNP BGN TRIM8 ABHD5 CD300A HDAC4 LDB1 PHKG2 ADIPOR2 NAF1 SIN3A

Column: 41467_2023_37286_MOESM5_ESM.xlsx-GOBP_HFonly_Fch_1_25-Unnamed_60
Caption: differentially expressed (DE) between day and night in all groups (Fig. 3a, Supplementary Data **2**)  Supplementary Data 2
Genes (20): PRELP UBQLN1 AGMO PNPT1 FZD5 WDTC1 CARM1 FLOT1 ID2 FLCN RELA ZFPM1 SLC25A12 PIK3C2A PLEKHA8 DAB2 CLDN3 KMO CD74 ANGPTL3

Column: 41467_2023_37286_MOESM5_ESM.xlsx-GOBP_HFonly_Fch_1_25-Unnamed_61
Caption: differentially expressed (DE) between day and night in all groups (Fig. 3a, Supplementary Data **2**)  Supplementary Data 2
Genes (20): PML SGTA HSPD1 DLST ACSM3 MTDH SLC9A1 ARRB2 PLIN5 IDUA UVRAG CYP4A22 CDK5 GSK3A RAC2 STK11 TRIM25 KMT2E LYPLA2 CD55

Column: 41467_2023_37286_MOESM5_ESM.xlsx-GOBP_HFonly_Fch_1_25-Unnamed_62
Caption: differentially expressed (DE) between day and night in all groups (Fig. 3a, Supplementary Data **2**)  Supplementary Data 2
Genes (20): ROCK1 PAN3 LGALS9 CYP3A4 NME1 SASH1 MAPK15 RELA RNF31 SESN3 ADO NR5A2 BCAP31 ADIPOR2 PTPN22 XPO1 KLF13 DNAJC15 NCOA3 GNS

Column: 41467_2023_37286_MOESM5_ESM.xlsx-GOBP_HFonly_Fch_1_25-Unnamed_63
Caption: differentially expressed (DE) between day and night in all groups (Fig. 3a, Supplementary Data **2**)  Supplementary Data 2
Genes (20): FZD5 HERPUD1 KYNU SOAT2 SMURF1 RPS4X RAP1A PDE2A TNFSF10 MTDH DNAJC15 SCAP SIN3A ACO1 NFKBIA ARAF DNAJA3 ALDH8A1 WDTC1 SLC9A1

Column: 41467_2023_37286_MOESM5_ESM.xlsx-GOBP_HFonly_Fch_1_25-Unnamed_64
Caption: differentially expressed (DE) between day and night in all groups (Fig. 3a, Supplementary Data **2**)  Supplementary Data 2
Genes (19): MAP2K7 GGA1 NFKBIA ACSM3 CCND1 KYAT1 ARG1 CREM RAB1A RNF31 HGS NCOA3 DVL3 THNSL2 GNA12 CRTC2 STAT6 FH RPL18A

Column: 41467_2023_37286_MOESM5_ESM.xlsx-GOBP_HFonly_Fch_1_25-Unnamed_65
Caption: differentially expressed (DE) between day and night in all groups (Fig. 3a, Supplementary Data **2**)  Supplementary Data 2
Genes (19): AASS CSF1 SYAP1 CD38 ATG13 SSB TRIM24 NR5A2 ADRB3 SERINC5 FOXO1 BHMT HSD17B4 PREB SIN3A PRKD2 MTTP CD300A NR1H4

Column: 41467_2023_37286_MOESM5_ESM.xlsx-GOBP_HFonly_Fch_1_25-Unnamed_66
Caption: differentially expressed (DE) between day and night in all groups (Fig. 3a, Supplementary Data **2**)  Supplementary Data 2
Genes (19): RBM8A CDK2 MMUT ROCK1 URAD TAOK2 SCAP GAA SPI1 TRIM24 AMACR NFKBIA MAP2K7 NAPA SIN3A SHMT1 TOMM7 PIK3C2A AXL

Column: 41467_2023_37286_MOESM5_ESM.xlsx-GOBP_HFonly_Fch_1_25-Unnamed_67
Caption: differentially expressed (DE) between day and night in all groups (Fig. 3a, Supplementary Data **2**)  Supplementary Data 2
Genes (20): FLOT1 OGT PNP PYGL LGALS1 GDI1 ACVR1B SEC23A SF1 NHERF1 ARAF AHCY TRIM25 ROCK1 KDM6B SRSF5 HSD17B12 CREM ECH1 UBE2V1

Column: 41467_2023_37286_MOESM5_ESM.xlsx-GOBP_HFonly_Fch_1_25-Unnamed_68
Caption: differentially expressed (DE) between day and night in all groups (Fig. 3a, Supplementary Data **2**)  Supplementary Data 2
Genes (20): FBXO9 UBE2N NFKBIA NUCKS1 KMO GNA12 LDB1 ACADM GLRX5 NR1H4 FZD5 WWC1 HPRT1 HSPD1 EPB41 SERINC5 RORA CES1 MCCC1 JUN

Column: 41467_2023_37286_MOESM5_ESM.xlsx-GOBP_HFonly_Fch_1_25-Unnamed_69
Caption: differentially expressed (DE) between day and night in all groups (Fig. 3a, Supplementary Data **2**)  Supplementary Data 2
Genes (19): RFFL TAOK2 DLST KLF7 STAT6 HIBCH UBE2V1 ARHGAP21 DHX33 NPLOC4 HSPD1 SELENOT SCAP CYP4F11 MMUT RAC2 SRSF5 CDK5 ZFPM1

Column: 41467_2023_37286_MOESM5_ESM.xlsx-GOBP_HFonly_Fch_1_25-Unnamed_70
Caption: differentially expressed (DE) between day and night in all groups (Fig. 3a, Supplementary Data **2**)  Supplementary Data 2
Genes (20): LGALS9 DBT ADO CREM EPAS1 OGT NFKBIA GDI1 HSD17B12 NR1H4 MGRN1 PIAS1 KMT2E PDE3B TXNRD2 PTGS1 ILK UBE2N CD38 MAPK15

Column: 41467_2023_37286_MOESM5_ESM.xlsx-GOBP_HFonly_Fch_1_25-Unnamed_71
Caption: differentially expressed (DE) between day and night in all groups (Fig. 3a, Supplementary Data **2**)  Supplementary Data 2
Genes (20): NDST1 IQGAP1 RAPGEF1 SKP1 ACADM RNF31 SERINC5 SCAP KLF13 MKKS SESN3 E2F4 KYNU ACAA2 NFKBIA CCNK SLC25A23 HPRT1 SPI1 RORA

Column: 41467_2023_37286_MOESM5_ESM.xlsx-GOBP_HFonly_Fch_1_25-Unnamed_72
Caption: differentially expressed (DE) between day and night in all groups (Fig. 3a, Supplementary Data **2**)  Supplementary Data 2
Genes (19): OGT MMUT CYB5R4 ABCE1 NRP1 SIRPA KYAT1 NUCKS1 KDR CYP4F11 RNF31 MERTK STAT6 JUP NEK4 EP300 RAD23B SLC27A5 DERA
